Paper: PMC11476204
Gene lists read by software from the paper's tables and supplementary files (Rummagene). Names were converted to human gene symbols, whatever the organism studied; row order is not kept.

Column: 13073_2024_1383_MOESM2_ESM.xlsx-Table_S2-Unnamed_2
Genes (724): ASCC1 RBFOX2 IGFBP4 DNAH2 PKD1 CFC1B ABCC9 CITED2 IFT57 RSPH1 MED15 BBS9 RAD21 PLXNA2 TAX1BP1 DNAH9 C2CD3 MED12 TMCO1 CCDC40 PUF60 CHD4 GLIS3 MED25 CCNQ ID1 CFAP300 MSX2 TRAP1 MCTP2 HRAS AMER1 RIPPLY3 MCIDAS SPRED2 HIBCH RPL27 TRMT10C A2ML1 HAS2 FZD2 WNT7B WDPCP DNAAF1 CEP104 DDX11 MGP CRIPTO RAPGEF5 PRICKLE1 TCTN2 WNT5A EED DRC1 FANCI CFTR DDX3X PKHD1 SEMA3A EGFR NTF3 AFF4 VMA21 USP9X EFTUD2 KRAS TRAIP SP3 KIAA0753 FOS TMEM260 PRKG1 RNF115 MAML1 DNAAF4 SON PCCB FLNA PROX1 AKT1 TGFBR3 PHGDH RPL35A TMEM94 LEFTY2 IFT43 KDM6A ATIC SBDS FOXI1 NME8 RAD51C NRP1 NOTCH1 TTC8 KMT2D COA6 BRAF RPL15 KIF11 GADD45B FOXC1 PCCA SCN10A DYNLT2B JAZF1 NKX2-6 TIMMDC1 ARID1A SMN1 ZBTB16 NF1 CHRD DCPS CSPP1 RPS6KA3 PRDM6 EIF2AK4 RPL5 SMARCB1 DCDC2 KIF26A PDE6D KATNIP DAAM1 PQBP1 IRX4 FOXM1 STRA6 GATA6 ZFPM1 CEP57 HPGD BBS2 LIMS1 ID2 SOS2 RUNX1T1 SALL1 ITGB1 DNAAF11 ZIC2 NPHP3 EXOC8 NPHP4 BMP4 FGF8 BCOR TMEM126B SPNS2 XYLT2 CDKN1C TFAP2B B3GAT3 MEOX2 CIMAP3 BBS7 TKT NFE2L2 POSTN ABCD4 ZNF148 SMARCE1 RSPO3 CREBBP TCOF1 TGFB3 MEIS1 CPS1 BBS4 IFT88 GLI3 GALNS RPS7 NSDHL OFD1 NR2F2 CFL1 RERE DRC4 VPS33A BMP2 EVC DSE TRIP4 DSG1 SMAD5 FANCD2 ROCK1 MAPK3 RPL11 DHCR7 GPR161 FLRT2 NHS TELO2 VEGFA LBH DYNC2I1 CDC45 PLAGL1 CRB2 BBIP1 GATA5 GATA1 PDS5B CEP83 SH3PXD2B ADNP MYO18B ZBTB14 CEP120 AXIN1 ATP7A DNAAF2 CCDC22 CFC1 TBC1D32 MYOM1 NPHP1 ANGPT1 FANCM SMC3 MRAS DRC2 IFT52 MEF2A GANAB SETBP1 PACS1 CEP41 DIS3L2 GJC1 DYNC2I2 MESP2 NKX2-5 DNAAF5 ARL6 PLD1 MESP1 ALG9 TLE2 RPS26 PRRX1 PACRG DNMT3A DLL1 ZMPSTE24 TMEM88 SOX2 ETS1 KLF1 CACNA2D2 POPDC2 KIF3B RPGR ELN DZIP1 APELA SMARCA2 DNAH5 NOS3 MAPK8IP3 DDX59 PDGFB ANKRD11 NEK9 USP34 MEIS2 SOX11 MAP2K1 SMO CKAP2L HIRA IFT172 PIGN HYAL2 CD96 ROR2 MIXL1 ODAD3 XRCC2 CTC1 CDH2 ACKR3 KAT2A HEG1 THSD1 TMEM216 PIK3R2 CASZ1 PIGL CENPF ADA2 TMEM231 ZNF528 INTU LEFTY1 RAP1B TMEM38B TALDO1 HYLS1 PLRG1 ADAM15 KAT6B PDGFRA RAI1 ADRA1D NFATC4 PKD1L1 ADAM17 SEMA3E DNAI1 SKIC3 STK4 SMG9 FANCF FANCL CTU2 PTPN11 ATE1 SETD5 TGFBR2 TWIST1 FGF10 MASP1 NAA15 FGF20 MAML3 RRAS FANCC ZMYND10 TPM1 RPS19 YY1AP1 BBS5 TENM3 EP300 ZFP36L1 INVS WDR19 FOXA2 ACVR1 NONO PITX2 PET100 TGDS TP63 SOX9 PALB2 GPC3 SMARCD3 DNAI2 NADSYN1 HAND2 LZTR1 UBR1 RAC1 GAS2L2 PRDM1 TGFBR1 TNNC1 ANKRD1 IRX3 PSMD12 DNAAF6 AK7 NEK2 RAD51 PIGO DNAAF3 FOXJ1 GLIS2 MRE11 FANCG DLC1 WNT4 SLX4 FIGN HOXA1 ALDH1A2 EPG5 RIT1 WDR35 PTK7 CACNA1C ADAMTS10 TCTN3 ATP6V1A IFT80 DVL2 FBN2 MYH6 NKX2-1 TMEM107 SDC2 KIF7 LTBP2 C12orf57 ALX3 MMP15 KYNU CEP164 STK36 FANCE TWIST2 ADAMTS17 RSPH3 HYDIN WASHC5 IFT27 ACTB DAND5 POC1B FLT4 TBX20 SMAD3 MAP2K2 ARL2BP TBX2 PTF1A UMPS HDAC8 IRX5 FIBP TOR1AIP1 RBM10 DYNC2H1 PCSK6 TBX1 NFATC1 STIL CHST14 SMAD4 MPLKIP EZH1 RASA2 THOC6 FOXF1 PAX3 MKKS SMAD7 PDPN MDM4 DYRK1A KDR IFT20 FANCA ARID1B CDK13 BBS10 NFATC3 RARB RPL26 CHST3 SMPD4 TRIM55 ZFPM2 BCL9L TTC7A ADAMTS19 SENP2 AKT3 CPLANE1 LRRC56 MYCN IGFBP7 KANSL1 RBM8A MYH10 LBR RFWD3 BMPR1A POGZ ERCC4 PRKD1 DNAJB13 DGCR8 FLNB ZNF480 ZNF638 BMPR2 MMP21 PLXND1 TMEM237 B3GALT6 STAB1 FOXH1 GPX4 HES1 GJA5 PIEZO1 SNX8 CDK9 LMO4 STRADA TAB1 FGFR1 MYCL SF3B4 EOGT PPCS ZNF469 LZTFL1 RBPJ OSR1 CSRP1 PBX1 ASXL1 IFT122 CFAP53 SOX17 SOS1 FSTL1 TMEM138 RSPH9 ANKS6 ID3 ECE1 CHUK AHI1 TAB2 BRCA2 MKS1 DNAH8 FANCB CCDC28B DNAAF19 JUNB JAG1 NUMB EVC2 G6PC3 CC2D2A SMC1A CTNND1 KIF14 MAD2L2 RFX2 RTTN SPAG1 SOX7 NUP188 STAMBP ABL1 RAB23 TRAF7 PCSK5 KIAA0586 BMP7 ZNF423 TRRAP MSX1 KLF13 WNT2 DNAH11 BICC1 TMEM67 DICER1 NR1D2 CCBE1 EPHB4 HEY1 HAAO SNRPB STAG2 SMARCA4 SCLT1 MED13L B9D1 SPECC1L SNAI1 NODAL GAS1 FGFR2 MYRF TAL1 PIGV FOXP1 CER1 SESN1 BRAT1 CENPE COX7B DLL4 LBX2 MEGF8 GPC6 CCDC39 HAND1 PIGA ZEB2 RPS29 CDC42 ISL1 RPS24 TBX3 DOCK6 ARL13B TCTN1 DYNC2LI1 EXT2 MAP3K7 KAT6A SMAD6 SDCCAG8 RPS17 PRKAB2 DNAH1 SMAD1 GJA1 UBE2T RPGRIP1L TLN1 AMMECR1 IQCB1 FCGR2A TXNL4A WNT11 RECQL4 ACVR2B WNT3A NRAS ASXL2 ODAD2 CBL POC1A SP1 EYA1 DMRT2 BRCA1 DVL3 NUMBL TAPT1 NEK8 NSMCE2 NSD1 LONP1 PEX2 ODAD4 FADD DNAL1 FTO FBN1 RAF1 MGRN1 SMAD2 ZIC3 NOTCH2 GDF1 SHOC2 MEF2C NEK1 RPS10 RRAS2 PIK3CA INPP5E BRIP1 CHD7 NTRK3 ARHGAP31 JARID2 DPH1 VANGL1 ACTC1 HES7 WNT3 SKIC2 KMT2A GALNT11 BBS12 MYH7 TTC21B CCNO CRELD1 ROCK2 CTBP2 ESCO2 CXCR4 VANGL2 ATRX PPP1CB NKAIN2 DNAH6 CHRM3 MEOX1 LIFR ROBO1 SALL4 CFAP298 ACTG1 CGNL1 CBFB PDE6B SYNM B3GLCT CRKL GATA4 HNRNPK RSPH4A LTBP3 NAT10 IFT140 BBS1 LRP2 PIBF1 CEP290 FOXC2 MID1 CCDC174 SYNPO2 ODAD1 EHMT1 APOBEC2 BCL6 SHROOM3 HEY2 B9D2 TFAP2A CTCF TLL1 FIG4 NIPBL TBX5

Column: 13073_2024_1383_MOESM2_ESM.xlsx-Table_S2-Unnamed_3
Genes (29): DRC4 ODAD3 B3GLCT CFAP300 CFAP298 TTC8 DRC1 DYNC2I1 CPLANE1 MRE11 DNAAF4 MKKS DNAAF6 DNAAF11 DRC2 DYNLT2B ODAD4 ODAD2 ADA2 DNAAF1 CFAP53 DNAAF5 ODAD1 RPS6KA3 KATNIP NME8 CCNQ WASHC5 DYNC2I2

Column: 13073_2024_1383_MOESM2_ESM.xlsx-Table_S2-Unnamed_4
Genes (669): B9D2 RASA2 POC1A PLD1 KAT6B KAT2A LEFTY1 TLE2 ARHGAP31 MESP2 FLT4 ADAMTS17 PRICKLE1 RAF1 RBPJ TBX20 MESP1 TCTN1 GATA4 TIMMDC1 PCCB BRAT1 FGF8 NF1 BBS4 POPDC2 ACTB STAG2 PIK3CA MED12 PRKD1 CGNL1 BCOR DOCK6 PRDM1 BBS7 NSMCE2 CPLANE1 EED ID3 RARB FANCB RPS7 NEK8 CHST14 RAD21 TAB1 PLRG1 DGCR8 SMG9 MED13L DAND5 BMPR1A IGFBP7 FGF10 ID2 RPS17 MRAS ADNP RPS26 SMC1A EXT2 FANCI PPCS JUNB PKHD1 CDKN1C TCOF1 SMARCB1 CXCR4 SMAD6 MAD2L2 SLX4 RBM10 EIF2AK4 PLAGL1 DCPS KIAA0586 MYH10 TTC8 SYNPO2 BRIP1 MEF2A FANCE FANCM SALL4 RAB23 MKS1 WDPCP SPECC1L AKT1 BRCA1 TMEM138 MEGF8 DYNC2I2 RAI1 ARID1A SNRPB AMMECR1 MAP2K1 SCN10A LONP1 RPL35A NOTCH1 ABL1 BMPR2 SDCCAG8 CDK9 GLIS3 CTCF NPHP3 DDX11 MAP3K7 MEOX1 UMPS ACTC1 TRAF7 C12orf57 KLF13 DYNLT2B KYNU TWIST2 DMRT2 EOGT EPHB4 CBL ALDH1A2 ADAMTS10 RPS6KA3 PDS5B BMP2 DYRK1A ANKS6 ZBTB14 USP34 CEP57 CEP41 BBS2 MYO18B HES1 HOXA1 CFC1B CTNND1 ACKR3 HIBCH KIF3B ARID1B YY1AP1 TRAP1 CACNA2D2 TBX1 IFT52 HYLS1 PRKAB2 DNAH11 TGFBR2 TAL1 LZTFL1 VANGL1 DLL4 JARID2 FOXJ1 RRAS2 NSD1 MASP1 HAS2 CEP104 ZMPSTE24 DNAAF6 ATRX PITX2 ODAD4 IFT43 SENP2 MYH7 FLNA ESCO2 DDX3X CCNQ IRX4 SOX11 PPP1CB RPL5 ZIC3 ZNF480 TLN1 KLF1 SPNS2 A2ML1 ZNF148 FLRT2 BBIP1 CEP164 FBN1 SMARCA2 RECQL4 TRRAP UBE2T PDE6B DNAL1 EZH1 CFL1 RFX2 TMEM237 ID1 GATA1 STRADA B9D1 MAP2K2 DNAAF3 HAND2 DLL1 FANCD2 ZNF423 DNAI1 NTF3 IFT122 DNAAF2 ITGB1 MED15 FIBP STRA6 SOX2 DCDC2 NKX2-6 DNAAF11 WNT11 PIBF1 POC1B TMEM126B WNT2 TMCO1 PDE6D KMT2A ADAM15 NSDHL BMP7 ZBTB16 ETS1 NRP1 USP9X RIT1 SP1 ARL13B HIRA FOXA2 PHGDH CRB2 MYOM1 DNMT3A DYNC2I1 NEK1 NEK2 CSRP1 EXOC8 SH3PXD2B SMAD1 PAX3 APELA DICER1 GPX4 KMT2D JAG1 MGRN1 NIPBL TWIST1 PLXND1 ANKRD1 NME8 ZMYND10 COX7B TMEM67 TXNL4A NFE2L2 SESN1 ZNF528 RAP1B CC2D2A ASCC1 WNT3 SMAD5 MEOX2 ASXL2 BRAF MAML3 PUF60 CIMAP3 MGP CDC42 SMC3 POGZ CDK13 MYCL FOXP1 CACNA1C RBM8A TP63 PIGL DPH1 IFT80 RPS19 DNAAF19 CEP120 RAPGEF5 STAMBP NPHP1 ABCD4 HES7 GJA5 ARL6 NAA15 DNAI2 ATE1 KDM6A HYAL2 B3GAT3 RPL27 ACTG1 IRX3 FTO ZIC2 NEK9 RPGRIP1L PTF1A PDPN IFT172 CD96 IRX5 NFATC1 SETBP1 GLIS2 MYH6 SMAD3 PROX1 DNAH6 DNAH2 NFATC3 TNNC1 HAND1 MIXL1 GPR161 SMAD7 WASHC5 AK7 CHRD SDC2 FLNB ELN SHROOM3 GJA1 IFT20 PDGFB KATNIP IFT27 TTC7A PKD1 BICC1 NODAL TRMT10C THSD1 MCTP2 GDF1 MEIS1 CDC45 MSX2 BRCA2 MDM4 SEMA3A WNT3A DZIP1 PDGFRA CFTR IQCB1 NR2F2 WNT5A PQBP1 TBC1D32 EVC CCBE1 BCL9L SBDS SMARCA4 KIF26A SOX9 HEG1 FIG4 RERE LEFTY2 STK4 LZTR1 IGFBP4 DAAM1 NOS3 DNAAF1 CRELD1 TMEM38B ADRA1D PKD1L1 EVC2 INVS STIL VMA21 FGFR1 PRKG1 POSTN CSPP1 SEMA3E PIGA KIF14 FADD RSPO3 RFWD3 DLC1 PIGO BCL6 STAB1 CKAP2L CER1 AKT3 SP3 NKX2-1 GALNT11 RAC1 FOS PTPN11 MID1 LBX2 TMEM231 CFAP53 SKIC2 NOTCH2 ACVR1 PALB2 IFT57 BMP4 IFT88 ATP7A SHOC2 PRDM6 CDH2 SPRED2 DHCR7 FCGR2A TLL1 FOXH1 ODAD2 RPS10 WNT4 SON PTK7 TCTN3 MAPK8IP3 CCDC28B SYNM CENPF BBS9 PACS1 FIGN NUP188 DYNC2H1 PCSK5 NRAS EYA1 FANCG RPL11 MMP21 FANCF AHI1 ADAMTS19 WDR35 SMARCE1 ZNF638 OFD1 PLXNA2 PIGN RTTN WNT7B TFAP2A TPM1 KANSL1 ALX3 TCTN2 ROBO1 CCDC40 PACRG CEP83 DVL3 SALL1 MSX1 SNAI1 BBS12 DNAAF4 TOR1AIP1 RAD51C RAD51 ACVR2B HEY2 FZD2 DIS3L2 TGFBR1 SMARCD3 ALG9 MYCN OSR1 CBFB CENPE MMP15 TBX5 NAT10 GADD45B TBX3 FANCC INPP5E CHD4 SMO FBN2 ZNF469 FANCA ZEB2 GATA5 DSG1 CRIPTO ANGPT1 CHRM3 SF3B4 ISL1 XRCC2 CHUK EP300 TBX2 TFAP2B RPL26 CTBP2 ERCC4 GAS1 FOXF1 GPC3 GJC1 FGF20 ODAD1 HDAC8 CRKL SMAD4 SOX7 TKT NKAIN2 ADAM17 TMEM216 ARL2BP KIF11 VEGFA B3GLCT RNF115 MEIS2 BBS10 MAML1 KRAS CPS1 SOS1 CTC1 MEF2C WDR19 PCSK6 ANKRD11 LBH KAT6A ROCK1 VANGL2 PRRX1 TGFBR3 IFT140 DVL2 MPLKIP SMAD2 LIMS1 RPL15 TAB2 G6PC3 FOXC2 SOS2 HRAS DNAAF5 CCDC39 RRAS KIAA0753 PIEZO1 TGFB3 CREBBP SKIC3 TTC21B NUMBL ZFPM1 ROCK2 PET100 MRE11 LIFR EFTUD2 TELO2 ECE1 MYRF CASZ1 APOBEC2 FANCL DNAH5 AXIN1 GATA6 CHD7 CITED2 FOXC1 TRIM55 TRAIP MKKS NR1D2 PCCA SCLT1 ADA2 HEY1 NTRK3 FOXI1 TENM3 AMER1 NFATC4 GANAB FSTL1 EPG5 RPS24 ZFPM2 RBFOX2 NKX2-5 ASXL1 TMEM88 TAPT1 DDX59 CCDC22 TMEM260 ROR2 BBS1 LBR PBX1 AFF4 HNRNPK SNX8 TAX1BP1 CFC1 RUNX1T1 JAZF1 ABCC9 COA6 ODAD3 RPS29 LMO4 B3GALT6 EHMT1 ZFP36L1 PIK3R2 PSMD12 BBS5 MED25 MAPK3 NONO EGFR TMEM107 NHS KDR SOX17 RIPPLY3 NUMB FOXM1 CEP290

Column: 13073_2024_1383_MOESM3_ESM.xlsx-Table_S3-Unnamed_2
Genes (114): RPL3L AMY2B DCUN1D4 THSD4 FDPS PRKG1 SPTAN1 FAT1 PTGR2 BRAF USP25 USP16 AKAP13 DCTN1 MAP2K1 ELN GPCPD1 RUSF1 MSH3 TRIM54 C19orf53 RAD51C CEP135 TDP2 MED24 RNF4 DDHD2 ACTB LRRC2 NRAP SENP6 RAPGEF5 DLL4 OBSCN SEPTIN7 COL12A1 IGSF5 ATP7A MAPDA NFATC3 C8orf88 POLR3F TLN1 PILRB GOLPH3L FAM162A LIPA LRBA PXDNL FGGY FBN2 TEX264 VPS28 IFT80 MAN2C1 GLUD1 FOXP1 BTN3A1 SLC25A16 TRDN ABCC9 ACSS3 VPS37B GSAP KITLG LRRFIP2 TBX20 KMT2A SRL COG1 BCOR TTN GORASP1 RANGAP1 TOR1AIP1 PXMP2 TBC1D7 EP300 ARID1B NSD1 GANAB UNC5B ENO3 ITPR2 PLAA SAMHD1 NDUFC1 TMEM144 SEC16B DICER1 NEK10 IFIH1 MS4A6A CD36 FLT1 COL16A1 TRPM7 SBDS GLRX3 RASSF4 CGNL1 TBCEL PCYT2 SUN2 ACAD8 RPL5 DOCK6 UNC45A DGLUCY YIF1B VWA8 TEAD2 PRDX1 RRP1

Column: 13073_2024_1383_MOESM5_ESM.xlsx-Table_S5-Unnamed_7
Genes (1165): ARF4 GOLGA8N MPP3 FRAS1 PRP4K C10orf71 BRD9 CTIF CSTF1 HEXA DPH1 PLTP PPM1K SGCB PWP1 AHCTF1 HSPG2 ZC3H13 ANAPC5 PRPF19 ZNG1A UTP6 GLG1 DLAT ABLIM2 DUSP22 TLN2 CYB5R3 COL6A2 TRAF7 CCDC174 YIF1A MED14 MAPDA CTNND1 FMC1-LUC7L2 KLF11 TMED7-TICAM2 THYN1 MED17 PHLDB1 RNPEP TXNDC16 GOLGA3 SUCLA2 KAT7 AGAP3 TMEM161A TUBGCP2 MIS18BP1 RNF213 ZC3H14 USP19 FBN1 ENAH SNRNP25 SAMHD1 SP3 INTS1 CPT1A TRAPPC11 RC3H1 VAMP5 PPP6R2 AEBP1 VPS13A AKAP13 MRPL22 RPL29 MASP1 TTC12 MICA SIRT2 MAP4K5 IGF2R PPFIBP2 COL16A1 XPNPEP3 UBE4B ICE1 FTO NBPF1 DNMT1 KIF1C GORASP1 OBSCN HILPDA RARS2 SLK ZNF106 MPHOSPH8 PDCD4 GAA MRPL32 WDR73 BTAF1 MLIP PTPN3 HECTD3 DHX58 WRNIP1 RAB5IF MIMS1 MAPK8 NOL8 STT3A ADIRF PLCD1 PALM EIF4G2 SSBP3 ADAM17 CRYZ GLRX3 PTGES2 ANP32B ZHX2 GTF2B PEAR1 DNAJC10 IFNGR2 SKIC3 ZDHHC4 PLA2G6 MTIF2 NUP50 OSBPL5 PIKFYVE RAD23B FKBP4 MEOX1 FASTKD4 FBH1 TAPBPL EIF4G1 DOCK6 TMEM237 METTL22 NUMB CEPT1 ANGEL2 PXDN TBC1D9 RBM18 SEMA3C UCKL1 OAT DZIP3 CFAP20 NCOR2 MORF4L1 NOSTRIN SLC38A10 SLC2A4RG IGSF9B ELN SPIDR HTT CD164 USP22 SYNE2 NOAZFP EIF2AK2 CHD4 SLC4A2 RBCK1 VPS45 CACNA2D1 IMPA1 COL5A1 AFF3 ERAL1 UBXN6 TTF1 ITGA7 OGDH INTU USP31 CPLANE1 PALM2AKAP2 SH3GLB2 ARHGAP1 ACAD8 DERA MIDEAS ANXA3 SLC12A9 IBTK MICU2 WIPI2 AKAP7 SURF1 CCDC146 MTHFR OBSL1 DIP2C RPS3 CUL4A CCT2 GGA1 TRPC4AP HELQ MCPH1 MACROD1 ERRFI1 WDFY3 AFG3L2 CAP1 ELOC UIMC1 XPO4 PTK2 FKTN TAOK2 STRIP2 PTPRA FER S100A13 IFIH1 TRAPPC6B SGSM2 G3BP2 COG4 NCBP1 ECH1 MYO1C AP3B1 RNF169 ABCA1 TAF6 TMEM131 CCDC117 RNF146 AFMID ARFGAP1 HOOK3 MED15 PTPN11 TPD52L2 BDH2 MAPK1IP1L TSPAN4 USP33 MBD2 EXOSC7 GTF2F1 WDTC1 SCAPER SH3BGR ZNF664 RPL7A CD55 ABCA2 NDUFS7 RSRP1 PRADC1 GLTP EIF5B SHISA4 SPG7 NID2 NT5C2 AKT1 ASB14 CFAP68 SLC38A3 BACH1 PACSIN3 ASCC3 PLAAT1 PSMA1 GTF3C3 LARP1B TRAM1 EXT2 MATN2 NONO DDX56 ANKAR COL6A3 MTDH DENND6A TRANK1 FRMD8 CCPG1 THRAP3 BMP2K ATP5F1D RWDD4 SF3B3 FAM114A1 DTX3 ADAMTS1 HSD17B4 TFDP1 IL6ST SMPX DAAM1 GBE1 C8orf58 DYRK1A KIAA0586 SH3TC2 RBMX DYNC2I2 NEK10 LAMA5 AKR7A2 CTNNA1 MICAL3 PLEKHA1 SORBS3 LCMT1 TJP1 TFPI HNRNPR SAFB2 FBXO38 EXOC3 OSER1 IRX5 NPHP3 CASD1 ZNF347 TERF2IP AP2A2 RSPRY1 DENND3 SLC25A11 DRC8 MRPS31 DAP3 KLHDC8B DOCK4 PYGB RMND5B KRIT1 PLXNB2 HSPA8 GOLGA1 ATP5F1C TAF1C DDX18 IL17RC CPED1 COL6A1 ATP11B CREG1 ITPR2 STAM2 ABLIM3 AP1M1 SPCS2 SEC31A ABHD17B USP16 MCFD2 HMCN1 ORMDL3 CCDC25 DELE1 LONP2 POLR2I DCLK2 WLS DGKD MICU3 TAF9B COQ10A CD81 DMXL1 GPAT3 GSTM4 DNAJC21 ATP5PD HNRNPAB NDRG4 NOTCH1 STRN4 SNX4 CRY1 HIP1 MRPL10 BTNL9 KPNA4 RNF152 ACADVL CHCHD2 TLE2 UBE2E2 ESD NEK9 PSMG2 IPO13 PI16 STON1-GTF2A1L TLN1 FCHSD2 AFF4 UBR1 EGFL8 EPB41 RASSF4 ADGRA3 INTS13 PGD BMPR2 EZH1 HBB ADGRG1 SH3RF2 IPO7 RARB ATP5MK SLC39A13 CEP192 FPGT-TNNI3K PDCD5 KTN1 REST KDM4C VCL ADAM23 ADGRF5 TACC2 MICOS13 CD300LG HDAC2 DTNA PHB1 MTCH1 KIF1B TRPM4 EIF3D GARNL3 TALDO1 HLA-DPB1 HSF1 MIB2 MPG ZZEF1 SPTAN1 RALY DECR1 GNL2 DCAF11 CTSB GRB10 SIAE OSGIN2 MYO9A LAP3 RPRD1B CA4 SECISBP2 EPB41L3 PIH1D1 SFI1 GARRE1 COX15 GSTO1 GCSH BBS2 LARP4 TTC21B UROS NPNT COL23A1 MRPS28 CPEB4 ARMC2 MFSD1 PDPK1 SNRPN PAK2 NASP KCMF1 RNF220 ALDH2 SMC5 YES1 COPG1 SRSF3 DPH5 SMG7 ZNF532 SEC61A1 STAT1 FUCA1 DNAJB6 ERLIN2 VPS35L AHNAK UBE2L3 WDR70 TEPSIN LIN7C ZNF248 LMAN1 MTHFD1 KIDINS220 ATF7IP RASA2 SLC12A7 CAMK2B KARS1 LAMP1 STIP1 NEDD1 ABCC9 CASZ1 CYB5R1 ECHDC1 FRYL HTRA1 RPP30 ZNF558 CENPT ACSS1 TYK2 PON2 PPIL4 MAN2A2 CD2BP2 CERCAM SMURF2 PLD1 METTL25B CHD9 TP53BP2 ERMARD AP1G2 ARID2 DNM1L ERCC1 FBLN1 WFS1 MAEA FBXW5 CAPZB ATL2 COL12A1 UXS1 INPPL1 RNF31 SLC35D2 ATF7 ARID4A QSOX1 DOP1A MRPL18 TEAD1 ADPGK ACSL3 BCKDHA MYH7B HSPA9 ATF1 ACOX3 THBS4 ULK1 PLIN4 CPSF1 NMD3 AQR NRAP CLHC1 PRKCSH RIC8B RPS6KB2 SFT2D2 FSTL1 SPEN TMEM183A PPIB CNOT1 LTN1 H4C8 CHCHD10 EPB41L2 YY1AP1 SHC1 FRY HLTF VRK3 AHCYL1 DPY19L2 DOCK9 NUP58 DDX41 MRPL39 MARK2 LONP1 LRP1 CALR CDS2 INTS11 GAK PHACTR1 PRCP TMOD1 ISOC2 WRN COX5A THNSL2 PAN2 R3HCC1 SRSF4 UQCRC1 OSBPL1A OGFOD3 ATP6V1B2 BHLHE41 SDCCAG8 TNRC6B HYCC1 ZMYM4 FLYWCH1 STAB1 SBF1 GNB2 RPA1 FDFT1 NTAQ1 DNAI4 AFAP1L1 CLCC1 WBP2 MMP2 GPATCH11 CEP63 NBAS RRM2B DGKH CAST CAPN7 TMEM106C RNF187 IFT172 DENND5A PIK3C2B LSS SLC25A6 CAB39L RAB5A DHX15 WDR1 PARD3 UGGT1 KDM5B ANK1 SLC12A4 NR1H2 SAP30BP PPIE CDCA7L MCM3 ATG4B MS4A6A CRAT ALPK3 POLE BCR H2AJ ZNF211 TMC6 H2BC12 NDUFA9 NBEA KDM5C PER1 PHKB CD44 UBQLN1 ARL8B BAZ2B TIE1 RGS4 PTPRE ATXN1 ZNF302 YIPF1 GINM1 SMAP1 TBL1XR1 FOCAD PACS1 AHR SPG11 FLT1 PPA2 NUB1 PARP9 TTC27 EIF3C ARMC8 UPF1 CTBP1 GAPVD1 TP53INP1 CLK3 ANAPC13 POLRMT ZDHHC2 TRDN QTMAN UBA3 ERMP1 HYI ELF2 CD99L2 AGFG1 FBXO8 WDR36 NECAP2 ATP1A2 TM9SF3 MTUS2 LRBA NMRK2 RPUSD3 ATP9B MAP3K6 OTUD4 STXBP6 MTMR12 PER3 FAM193A TMEM134 AGGF1 RBM23 MFAP5 KBTBD12 DNAJA3 PTPRS EXOC6B KCNH2 PBX1 EPG5 MARK3 SHMT2 TIMM44 KDR UBR4 VWA8 RASGRP3 MRI1 MRPL1 ZNF333 PPP1R13B NNT DHX8 LRRFIP2 USP39 KCTD20 ELAPOR2 GGT5 CCDC59 VPS13B LMAN2 PTEN TSC2 STK39 XRN2 KLHL24 LAMB1 HIPK2 RAB1B KIAA1217 USP24 SBNO1 TMEM256 LRIG3 FYCO1 TNPO2 RFXANK TNS1 BLTP3B IFNAR1 MBTPS1 ACO1 FCGR2A MYEF2 PKD1 MGST2 GANAB ARPC1B ATP11A STAU1 SDHA DPF2 PREPL SULF2 ABHD18 CEP85 CCDC12 SIRT5 ITPK1 CDH19 TBCD SPAG16 DCAKD TPP2 IFT43 MAML1 TBC1D14 RGL2 BLTP2 MTMR14 PTPRB SSR1 CEP112 CERS4 MAN1B1 MAF1 UTRN SCNM1 SEL1L CRIP1 VPS13C PRKG1 TCF12 CBLB HSBP1 LIMCH1 CWC22 CFI GCN1 NHP2 SLC15A3 NEDD4L NELFCD ITGA9 SUN1 RTF1 CDK5RAP3 GCAT NOTCH2 ATG9A SLCO5A1 IGFBP6 EDC4 LRP6 USP5 SORBS1 CCDC102B GALNT16 MAN2C1 SLC8A1 LDB3 METTL25 ACE ZC3H6 RELA GJA1 PDCD2 XPO5 SNX9 EFTUD2 ZDHHC17 HINT1 GRAMD1A SRL ZNF721 NPC1 NEO1 DBI NSD3 CDK11B PHYKPL PPIL2 ABI3BP ADNP NGLY1 SORT1 DDX54 FYRD1 BAZ2A BCL9L IL33 ADHFE1 TULP4 ACAP2 MON2 LZTR1 CNOT2 C2CD3 TERF2 CYREN SCFD1 EPM2AIP1 CTTN ACIN1 IFT27 MRPL3 AKAP9 CC2D1B MTO1 ATP2B4 PSMC3 UBL7 GRK5 RXRA MYL6 DROSHA MXI1 METTL17 N4BP1 RIMKLB ARFGAP2 RAP1GAP2 DIDO1 GART ITGB1BP1 AGTRAP PPFIA1 DEPDC5 LIFR ACYP2 LAMB2 PRPF40B BRD8 C1RL NID1 RCN3 DHCR7 TNRC18 GRINA SGCA MRPS10 ARHGAP12 MTA1 PXK AGK APRT RBM33 PRMT1 SAR1B CCDC14 CIZ1 GLYR1 PITRM1 LTBP3 SC5D ANKRD44 ACSF2 FLNC USP14 ATMIN IFT52 USP25 ANKLE2 SPOCK1 RIN2 ODF2 ACAA1 HUS1 CEP89 ANXA5 PKM GRAMD4 KIF13A EPN1 PDGFRA MTMR2 RHOT2 GALC ENOSF1 PSMB4 CUL3 NAB1 ATAD1 PPP1CC PRRX1 CERT1 STAG1 MPHOSPH9 NOC2L ADI1 DYNC2I1 HDAC4 ZNF484 FAT1 MPPE1 HNRNPF EFR3A LRP4 PCF11 MKLN1 SHPRH PLIN2 MRPL14 AK3 EXOC2 CLIP1 GOLIM4 SNW1 FSD1L NRP2 ALAS1 CLCN7 FN1 ANKRD36 AASS TNS3 SNX19 BCLAF1 UBA5 CUX1 EIF3M PSEN1 UFD1 LAMA4 NSFL1C CTCF CDK5RAP2 RAB8A CCDC69 PHKG1 LAMA2 DYM PDGFRB SCRN3 COL4A2 SGF29 PHYH DHX36 CHD1 TARS3 CIAO3 TNS2 WDR45B ZFPM2 SCN7A FNBP1 ACAD10 RPL10A GMFG MRC2 SH3BP2 ZBTB10 SMTN MFGE8 ABCF2 LAMA3 ATN1 SNX14 SSBP2 MAP3K11 POLR2B TTN DDX60L MACROH2A1 KANSL3 PPFIA4 DDX27 ALPK2 PRKACA MYOF THBS2 EMP2 ACACB GBP1 SEC23IP CDC123 PBRM1 ATP6V1C1 LUC7L DYSF SUOX ZNF236 SLC25A39 CDH11 NKTR NUP93 RPF2 VPS50 NF1 NUBP1 MTRR PFAS EPSTI1 STK36 ARHGEF12 NDUFV2 RAB40B PREB VPS37A SNRNP200 DFFA PLXNB1 PLCG1 USP13 STARD3 PSMG1 ASAP1 FKBP15 TPP1 MGAT5 NOS3 MOK ADCY4 ITGB5 GPR108 MYBPC3 TCP11L2 BBS9 PSMB8 GOLGA2 FGFR1 ZYX ALDH7A1 ABCA8 ABCB7 KLC1 RNF10 MPDU1 ERICH1 HACD1 BCO2 CRYBG3 TUBA8 TNNT3 ATOX1 ELMOD2 COQ6 PACSIN2 DPYSL4 CHID1 ABCD4 ZNF224 PPIP5K2 DPH7 PHF21A ABCB4 ZMYND11 TBCK CCDC66 MCM3AP SF3B5 DCAF10 PLEKHB1 CGNL1 POLR2K ST3GAL6 FBLN2 ACTN4 TCTN1 ZEB1 SLC25A12 PNPLA8 EVI5 MRRF MRPL13 POR UBE2I RANBP2 VIRMA ORC3 DBT KLHL12 EEA1 PIK3CA ZFYVE26 SCAMP3

Column: 13073_2024_1383_MOESM7_ESM.xlsx-Table_S7-Unnamed_4
Genes (69): ELN MYH6 NOTCH2 PTPN11 PACS1 JAG1 PLXND1 USP34 FLT4 PDGFRA FBN2 ACTB DIS3L2 BRAF RAF1 ABL1 ROCK2 PLRG1 SENP2 CACNA1C RAPGEF5 NAA15 CHD4 PRICKLE1 DYRK1A KDR MEIS1 EHMT1 SMAD2 ARID1A FBN1 EYA1 RPS7 CHD7 GATA4 AFF4 PBX1 CBFB DICER1 ABCC9 KAT6A ZNF638 SMARCA2 NOTCH1 DDX3X CREBBP DAAM1 KMT2D MAPK8IP3 MAP3K7 USP9X GATA6 CRELD1 PLAGL1 EFTUD2 RAP1B MYH10 RERE EP300 PDS5B LONP1 TLN1 KMT2A NONO CTNND1 PKD1 DLC1 SMARCA4 SMAD4
